Source: Rummagene, which extracts columns of genes from supplementary tables. Genes are given as human symbols even where the study used another organism, and not in the table's order.

Genes (125): ADAMTS12, COL11A1, SCG2, ECM1, VASN, PLA2G15, PXYLP1, LRRC15, PODNL1, CLMP, LRRC32, SIGLEC14, OLFM2, SLC39A14, MMP13, FBXL7, GAS6, CTHRC1, GOLGA8B, DCN, CLEC7A, KDELR3, PM20D1, ROS1, RASA3, MMP2, ADAMTS7, THBS1, SLC18A3, EVC, CD248, CREB3L1, GAS7, BNC2, COL8A2, CHPF, ZNF107, FBLN5, HOXB3, COL6A2, SUSD2, SPON1, SSC5D, HBA2, ANGPTL2, TMEM119, ZNF737, TNFAIP2, VSTM2L, COL5A3, ADAM12, KSR2, OLFML2B, DACT1, SLC45A3, CST6, FNDC1, COXFA4L3, SLC2A3, RAB3IL1, AXL, FAP, CACNG4, SERPINF1, CGB5, MYT1, PSG4, COLEC12, FBN2, FBN1, HIC1, PDLIM2, EMILIN1, FSTL1, COL6A3, SFRP2, COMP, EDIL3, PCSK5, SRCIN1, GPC6, KIF26B, BCAT1, PADI2, BARX1, OLFML3, CYP11A1, GALNT15, LATS2, GLT8D2, TIMP2, MMP14, WNT2, TGFBI, TNFAIP6, POSTN, C1QTNF3, DPT, MMP11, LRP1, PODN, CDH26, COL10A1, HID1, OXTR, C1S, OLR1, PROSER2, CILP2, BGN, NID1, HSD3B1, EHD2, SLC12A8, HBB, CYP4F8, LAMB2, MMP9, MFAP5, ALPP, SCNN1G, GAS1, KISS1, SIGLEC5, TGFB3
Column: Table_3.XLSX-Dataset_yellow_module-Name_of_dataset_yellow_module; Table_3.XLSX-Dataset_yellow_module-Unnamed_3
Caption: Enrichment analysis of yellow module  Click here for additional data file

Genes (173): NFE2, MAFB, MAF, EOMES, HOXC6, BARHL1, HOXB13, LHX3, ITGAL, MSX1, MEIS2, POU3F3, BARX1, EN1, GBX1, ARID3A, POU3F4, NKX2-1, MNX1, HNF1A, CREB1, NR1H3, BARX2, CUX1, VSX2, NRF1, NANOG, PITX1, RFX1, ONECUT1, ATF1, PDX1, TFAP2A, TGIF1, MSX2, FEV, SPDEF, HMX1, POU4F3, SP1, LHX8, MYF5, RXRA, ZBTB18, EGR1, TCF12, OTX1, NFYA, MEF2A, SIX1, PLAU, DLX3, FOXK1, RARA, ZEB1, FOXD3, FOS, DBX2, HOXD8, TBXT, ESR2, JUND, PBX1, TEAD1, EBF1, RUNX2, GUCY2D, ATF4, ELK1, HOXB8, PPARG, ISL2, HNF4A, HOXB6, JUNB, ATF3, KLF7, ZNF513, ASCL2, CEBPD, HOXA3, POU6F1, POU3F2, RBPJ, NKX1-1, ELF2, NKX3-1, SP4, HOXB9, FOXD1, NR4A2, E2F1, ESX1, YY1, JUN, ZBTB14, NOBOX, POU5F1, PAX6, FOXO1, REST, PRRX2, TFAP4, NR6A1, E4F1, HOXB7, VAX2, GFI1, HENMT1, HOXA9, FOXJ1, TAL1, HOXB4, MYC, FOXA1, HOXA5, ELF1, ESRRA, BACH1, PHOX2A, TBX5, LHX4, ISX, HOXC9, GABPA, NHLH1, STAT1, ARNT, DMBX1, HOXA13, TCF3, NR5A1, SRF, ATF6, SOX1, DLX2, HOXA7, GSC, NFIC, FOXJ2, ETV7, HOXB3, HSF1, GBX2, PAX7, POU2F1, NR5A2, FOSB, ALX1, INSM1, BACH2, CDX2, PITX3, SF1, FOXC1, ESR1, RORA, ZIC1, RAB40B, HOXD10, BSX, GATA1, SOAT1, DBX1, IRF1, CTCF, RREB1, ZNF143, ETS1, NKX6-1, SPI1, LMO2, JDP2
Column: Table_3.XLSX-Transcription_factor-Analysis_Transcription_factor
Caption: Enrichment analysis of yellow module  Click here for additional data file

Genes (56): C1R, TREM2, CCL21, P2RY8, CREM, WIPF1, GPR183, SLAMF8, LTB, TNFRSF13C, RCSD1, SEPTIN1, CXCL13, RAB27A, PLEKHO1, FCGR3A, PLEKHO2, PRKCB, CXCR4, SNX10, MEF2C, ACP5, RASGRP2, CD19, CHIT1, NIBAN3, CCL19, CCL18, CD1C, CD48, RASL11A, PPP1R16B, FCMR, IL16, PTGDS, POU2AF1, CD6, RGS1, KRT81, JCHAIN, BLK, CXCL9, CD79B, IL4I1, RASSF2, PRAP1, RGS19, APOC1, FCER2, GLIPR2, PPM1K, CD79A, PDE4B, GYPC, ACAP1, NCKAP1L
Column: Table_2.XLSX-Dataset_pink_module-Name_of_dataset_pink_module; Table_2.XLSX-Dataset_pink_module-Unnamed_3
Caption: Enrichment analysis of pink module  Click here for additional data file

Genes (143): ETS1, NFIC, LMO2, PBX1, PPARA, PITX1, JUND, EHF, MYF5, TBX5, NR6A1, HOXB9, NR4A2, POU3F2, TAL1, JDP2, INSM1, ISL2, NFYA, BARX2, SF1, CREB1, NOBOX, ZNF143, EOMES, EBF1, SOAT1, HOXA7, POU5F1, ELF2, RAB40B, ATF3, FEV, VSX2, EGR1, HERPUD1, POU6F1, MAFK, ESR1, MAF, RORA, ALX1, PRRX1, HOXC9, PDX1, GSC, BACH2, ONECUT1, HOXB13, HOXA13, CUX1, NR5A1, NANOG, ELK1, DMBX1, ZEB1, PHOX2A, ZNF513, MSX2, BACH1, TFAP4, RFX1, FOXD3, HOXD8, NR1H4, TEAD1, HMX1, HNF4A, HOXB7, HSF1, PLAU, MEF2A, PRRX2, ETV7, YY1, BARHL1, TCF12, HOXB4, RBPJ, ELF1, STAT1, NKX6-1, ZIC1, HENMT1, OTX1, SPI1, FOXA1, POU2F1, NHLH1, E2F1, ATF1, GBX2, RUNX2, VAX2, ASCL2, NR5A2, GATA1, POU4F3, TGIF1, JUN, HNF1A, IRF1, TCF3, ZBTB18, ESRRA, RXRA, SOX1, POU3F3, SP1, MAFB, CTCF, LHX8, ARID3A, MEIS2, REST, FOS, RARA, SRF, NRF1, PPARG, PAX6, GFI1, SP4, NKX2-1, JUNB, CRX, CEBPD, KLF7, RREB1, PAX4, ELF3, NFE2, LHX4, LHX3, HOXB3, TFAP2A, NR1H3, PITX3, HOXA5, FOSB, ZBTB14, HOXA3, FOXJ2
Column: Table_2.XLSX-Transcription_factor-Analysis_Transcription_factor
Caption: Enrichment analysis of pink module  Click here for additional data file

Genes (143): SPRR1A, MMP1, CXCL11, SLURP1, CDH3, AREG, KRT14, LYNX1, TMEM45A, TMPRSS11D, SOX9, APOBEC3A, CNFN, SERPINA1, TEAD4, GALNT6, PPP1R14C, SLC16A3, KLK12, SLC25A22, PLEK2, TCHH, IFI44, RHBDF2, TFAP2A, MAGEB2, KLK13, ZBED2, OAS1, VAV2, EPSTI1, S100A7A, ITGB4, AHNAK2, KLHDC7B, IFI44L, LGALS7, CDCP1, GNLY, PARP12, CA2, OAS2, IL36G, BMAL2, COL7A1, CDC25B, FLG, ANXA1, ZNF365, DCUN1D5, SLC47A2, ASPG, SERPINB7, IFIT3, KRT78, SAA1, DCBLD1, TREM1, SPECC1, KLK11, GBP5, CD274, WARS1, GBP6, IFI6, IFIT1, CMPK2, TGM1, CXCL10, PMEPA1, IGF2BP2, AIM2, PARP14, SEC14L2, TYMP, XAF1, CFAP251, CTSV, ABCA12, FGFBP1, HEPHL1, AJUBA, HMGA2, CXCL5, FERMT1, UBD, IFIT2, RNASE7, SULT2B1, IL32, SAA2, TAP1, FBXO6, TAP2, CTSC, LAMC2, CAMK2B, KRT75, ETV7, CRCT1, SLC38A5, TES, MX1, MTHFD1L, PTHLH, IL1RAP, KLC3, SBSN, COL27A1, OAS3, LY6E, P2RY6, ADAM8, DDX60L, PLAU, FSCN1, TLR2, IFI27, DNASE1L3, F3, PDZK1IP1, RHCG, MROH6, SPHK1, ITGA3, LY6K, HLA-G, ITGB6, MYO10, IRF7, INHBA, ISG15, CASP14, FJX1, CALB1, BST2, HES2, APLN, IDO1, CCL20, TUBB6, RSAD2, EPHB2
Column: Table_1.XLSX-Dataset_brown_module-Name_of_dataset_brown_module; Table_1.XLSX-Dataset_brown_module-Unnamed_3
Caption: Enrichment analysis of brown module  Click here for additional data file

Genes (169): RREB1, HOXC10, PDX1, DLX5, SRF, POU4F3, NR5A2, CDX2, HOXA9, PBX1, YY1, NKX6-1, TEAD1, SOAT1, ELF3, PAX4, HOXA13, ELF1, GFI1, FOXJ2, EGR1, FOXK1, FEV, POU2F1, NANOG, BACH2, ZEB1, PITX3, GBX2, POU5F1, SOX1, FOXD1, JUN, ATF1, GSC, JDP2, ZBTB14, HOXB4, JUND, ISL2, FOXA1, SP1, ITGAL, HOXA3, RARA, HENMT1, BACH1, RUNX2, PRRX1, HOXA7, EN1, E2F1, RFX1, TCF3, ESRRA, ETV7, INSM1, PAX6, ZBTB18, EOMES, MEIS2, GATA1, CUX1, MEF2A, HOXD8, PRRX2, TFAP4, ELF5, NKX1-1, ZNF513, PAX5, OTX2, DLX3, MAF, SF1, MYF5, NHLH1, LHX3, TCF12, HSF1, NFYA, ARNT, BARX1, HOXB8, REST, LMO2, HOXC6, NKX2-1, KLF7, HOXB7, NR6A1, PPARG, JUNB, PITX1, HNF4A, GABPA, ESR1, PHOX2A, CREB1, LHX4, TLX2, TAL1, MNX1, POU3F4, EBF1, CRX, MSX2, HOXB3, ESR2, PKNOX1, POU3F2, POU3F3, TFAP2A, HOXC9, ISX, POU6F1, RORA, NFIC, NR1H3, ATF3, BARX2, SPI1, FOXJ1, SP4, CTCF, RAB40B, ETS1, NOBOX, ARID3A, MSX1, HOXA5, FOSB, DMBX1, EHF, GLI1, PLAU, ESX1, HNF1A, GUCY2D, BARHL1, ELK1, FOXC1, HERPUD1, TGIF1, MYC, NR4A2, NFE2, FOS, OTX1, VAX2, ZIC1, NRF1, HOXB9, VSX2, PAX7, RBPJ, IRF1, HMX1, STAT1, HOXB13, ZNF143, RXRA, CEBPD, MAFB, NR5A1, ONECUT1, ELF2, BSX, ASCL2
Column: Table_1.XLSX-Transcription_factor-Analysis_Transcription_factor
Caption: Enrichment analysis of brown module  Click here for additional data file

Paper: PMC6834825
